Gene lists read by software from the paper's tables and supplementary files (Rummagene). Names were converted to human gene symbols, whatever the organism studied; row order is not kept.

Genes (5): B2M, DKK3, HAVCR1, LCN2, UMOD
Column: v1.xml-Table_1-Marker

Paper: PMC8195817
